Paper: PMC7295779
Source: Rummagene, which extracts columns of genes from supplementary tables. Genes are given as human symbols even where the study used another organism, and not in the table's order.

Column: 41420_2020_Article_286.nxml--Encoding_gene
Caption: its structure and function, underscoring the culpability of genomic stress in the activation of senescence**1**  Effectors of senescenceCDKN2ACDKN2BCDKN2CCDKN2DCDKN1ACDKN1BCDKN1C
Genes (7): CDKN1A CDKN1B CDKN1C CDKN2A CDKN2B CDKN2C CDKN2D
